Paper: PMC9837803
Gene lists read by software from the paper's tables and supplementary files (Rummagene). Names were converted to human gene symbols, whatever the organism studied; row order is not kept.

Column: DataSheet_1.docx-0-Table_S1_The_correlation_coefficient_of_radiomics_and_genomics_features_for_prediction_ALNM_in_three_groups_1
Caption: gene expression analysis, 136 DEGs were found between patients with and without ALNM ( **Figure S1**)  Click here for additional data file
Genes (5): FAM13A, ZFP36L2, ASXL3, ST6GALNAC3, PTPN21
